Paper: PMC4852366
Source: Rummagene, which extracts columns of genes from supplementary tables. Genes are given as human symbols even where the study used another organism, and not in the table's order.

Column: JIR2016-6391264.nxml--Unnamed_3
Caption: presence of a panel of selected immunological and EV-related markers using the EV Array (**Table 1**)  Overview of the markers selected for phenotyping of sEVsTetraspaninsCD9CD63CD81CD82
Genes (10): CD14 CD19 CD37 CD4 CD83 CD8A GP9 ITGA2B NCAM1 PTPRC
